Paper: PMC8163630
Gene lists read by software from the paper's tables and supplementary files (Rummagene). Names were converted to human gene symbols, whatever the organism studied; row order is not kept.

Column: ott-14-3367.nxml--Gene
Caption: were tested (Figure S1), and the examination revealed multiple abnormalities in the surgical specimen (**Table 1**)  Summary of Variants Detected by Next-Generation Sequencing (NGS) in Tumor TissueNOTCH2MYD88ATMTET2ARID1BBTG1CCR7CD58CDKN1ACREBBPEP300FAT1FBXW7FGFR3GNA13IGLL5MYCPIM1SOCS1
Genes (19): CDKN1A FBXW7 CCR7 CD58 ARID1B TET2 BTG1 FGFR3 GNA13 FAT1 ATM CREBBP NOTCH2 SOCS1 EP300 MYD88 PIM1 IGLL5 MYC
